Paper: PMC10183470
Source: Rummagene, which extracts columns of genes from supplementary tables. Genes are given as human symbols even where the study used another organism, and not in the table's order.

Column: mmc2.xlsx-Table_S4-overlapping_genes
Caption: Data S1. Tables S2–S4
Genes (21): ADGRA2, AGAP1, APOB, CMYA5, CYP26C1, CYP27C1, DIP2C, DLG2, DUSP19, EMILIN1, FIBIN, FILIP1, H1-1, IGF1R, LRRC27, MYO7A, PGLYRP1, PRDM8, SLFN12, UQCRC1, VAMP5
